Paper: PMC12220650
Gene lists read by software from the paper's tables and supplementary files (Rummagene). Names were converted to human gene symbols, whatever the organism studied; row order is not kept.

Column: 13073_2025_Article_1499.nxml-Table_1-Disease_area
Genes (15): POT1, FANCC, NBN, MET, RECQL, PHOX2B, PDGFRA, ABRAXAS1, SMARCA4, SUFU, NTHL1, RAD50, MRE11, BLM, XRCC2

Column: 13073_2025_1499_MOESM2_ESM.xlsx-85_Gene_GDV_Comparison-Gene
Genes (85): POLE, PMS2, KIT, SMARCE1, MLH1, KIF1B, SDHC, MET, SMARCA4, AIP, ABRAXAS1, STK11, DICER1, TMEM127, HOXB13, EGLN1, RAD50, NBN, SDHA, ALK, NF1, SDHD, FH, RB1, XRCC2, MEN1, TSC2, CDK4, BRCA2, PRKAR1A, MSH3, SDHB, MITF, TSC1, EGFR, BLM, RAD51D, BARD1, CTNNA1, PDGFRA, POLD1, RPS20, BRIP1, VHL, CDH1, MRE11, PHOX2B, RECQL, SUFU, PTEN, BAP1, PTCH1, CDKN1B, MLH3, CDC73, SMARCB1, GALNT12, BMPR1A, RAD51C, SMAD4, CDKN2A, GREM1, SDHAF2, BRCA1, MUTYH, ATM, NTHL1, PALLD, MSH6, MSH2, FANCC, LZTR1, MAX, APC, AXIN2, POT1, TERT, PALB2, NF2, TP53, RET, RINT1, FLCN, CHEK2, EPCAM

Column: 13073_2025_1499_MOESM2_ESM.xlsx-GDV_Chages_Grouped_by_Category-Definitive_to_Definitive
Genes (42): BRCA1, STK11, RAD51D, RET, PALB2, FLCN, SMARCB1, RB1, AIP, PRKAR1A, TSC2, FH, SMAD4, NF1, DICER1, PTEN, BMPR1A, PMS2, TSC1, LZTR1, RAD51C, BRIP1, EPCAM, NF2, TMEM127, MUTYH, BRCA2, MSH6, SDHD, MEN1, CDH1, MSH2, TP53, APC, VHL, MLH1, CDC73, PTCH1, CHEK2, SDHB, CDKN2A, BAP1

Column: 13073_2025_1499_MOESM2_ESM.xlsx-GDV_Chages_Grouped_by_Category-Moderate_to_Strong
Genes (8): CDK4, SDHA, AXIN2, MSH3, MAX, SMARCA4, POLE, MET

Column: 13073_2025_1499_MOESM2_ESM.xlsx-GDV_Chages_Grouped_by_Category-Moderate_to_Moderate
Genes (5): CTNNA1, GREM1, HOXB13, CDKN1B, POLD1

Column: 13073_2025_1499_MOESM2_ESM.xlsx-GDV_Chages_Grouped_by_Category-Moderate_to_Disputed
Genes (5): FANCC, MRE11, NBN, RAD50, XRCC2

Column: 13073_2025_1499_MOESM2_ESM.xlsx-GDV_Chages_Grouped_by_Category-Limited_to_Limited
Genes (5): RPS20, GALNT12, MLH3, TERT, PALLD
